Paper: PMC2547858
Source: Rummagene, which extracts columns of genes from supplementary tables. Genes are given as human symbols even where the study used another organism, and not in the table's order.

Column: 1471-2164-9-403.nxml--Comparison
Caption: mice were aged, the number of gender-dependent genes in wild type mice dropped significantly (**12**)  Top ten gender-dependent cancer-related genes that have the greatest fold change due to hepatocyte RXRα deficiencyGenes in CSERPINB1CYP3A4PROM1CD74OSGIN1CAV1IGHMS100A8MT1ES100A9
Genes (9): THBS1, FOS, ATF3, SERPINE1, EGR1, USP2, FKBP5, BTG2, DNAJB1

Column: 1471-2164-9-403.nxml--6_month_male_mice_KO
Genes (19): TAX1BP1, CCL19, CXCL2, CXCL10, HLA-G, NTRK3, FCGR2B, CCL7, CXCL3, CXXC5, RCAN1, IKBKB, SAA4, MME, S100A9, LIFR, NTRK2, IL13RA1, CLEC2D

Column: 1471-2164-9-403.nxml--Unnamed_3
Genes (25): FSTL1, CD9, MARCO, NFATC4, S100A9, IL17RD, SLPI, B2M, IL7, IL12RB1, IL16, HLA-E, FCER1G, NFE2, CD14, IL1RN, HLA-G, LIF, NFATC2, CD24, CD55, IL1A, MEF2C, CD48, LIFR

Column: 1471-2164-9-403.nxml--Male
Genes (9): CD74, MT1E, CAV1, OSGIN1, CYP3A4, SERPINB1, S100A9, PROM1, S100A8

Column: 1471-2164-9-403.nxml--Unnamed_2
Genes (10): ITGA6, RB1CC1, CLEC2D, CD55, PLA2G7, DCT, FMN2, CYTIP, RAMP2, ASNS
